Paper: PMC5638846
Source: Rummagene, which extracts columns of genes from supplementary tables. Genes are given as human symbols even where the study used another organism, and not in the table's order.

Column: 41467_2017_1026_MOESM3_ESM.xlsx-Suppl_Table_7-Unnamed_1
Caption: Here, we present DNA sequences of **1**  Supplementary Data 1
Genes (358): STAT3, RAC1, ESR1, PALB2, NSD3, WT1, CTNNB1, NF1, MAFA, SMO, FANCF, COL22A1, DDX11, SKP2, MAPK1, SHC1, SPOP, MYC, BRIP1, JAK2, MAP3K14, BIRC2, MAP3K11, PTCH1, BCL2L1, FOXO1, EPHB6, FOXL2, ZNF217, MEN1, TGFBR2, EEF1A2, ERBB2, MAPK8, BIRC7, MAPK7, MAP2K1, KDM5A, ROS1, PIK3R2, PRDM9, MTDH, FGFR3, NKX2-1, GNAQ, CDK8, RICTOR, NFE2L2, MRE11, STK11, ETV1, MAP2K2, ERCC3, JAK3, BPTF, BCL2, GRB2, MED29, AURKA, MAP4K3, JUN, EPHA7, ARAF, PHF6, FGFR2, BUB1B, FLT1, NOTCH3, CDKN2B, KMT2A, CD79A, ERCC2, IGF1R, XPA, FBXW7, KIT, GATA1, ARID1B, CDK4, CHEK1, MAP3K9, SMARCA4, RB1, CDC6, ATRX, NOTCH4, MAP3K12, RPTOR, MYCL, EPHA3, TP53, RAB25, MTOR, IL7R, SRC, GABRG1, SMAD2, PTP4A1, PTK6, MCL1, AKT2, MAP3K1, RSPO3, TET2, OR5L1, MPL, H3-3A, DICER1, MED12L, DNMT3A, CCND3, ACVR2A, RNF43, DDX3X, ERBB3, PTPN11, PIK3R1, PHLPP2, MAP3K13, SOX10, AKT3, BAG4, MAP2K6, NCOA2, EIF5A2, CDKN2A, MAP3K7, MYOC, GNA11, RAB23, CIC, ERBB4, EPHA5, BRCA1, MAPK9, BRCA2, ATM, SOX9, ARID2, HOXA3, ARID1A, RET, PIK3C3, CDC73, AMER1, PRKCI, ABL1, JAK1, CDH5, NRAS, BCL2A1, DDR2, AXIN1, TERT, NOTCH1, SF3B1, KDR, TBX3, ATR, TNFAIP3, PRKCG, ERCC5, MDM4, KRAS, SMURF1, NOTCH2, PBRM1, MAP3K8, LGALS7, BCL2L2, FH, MAP2K7, RUNX1, PDGFRB, ADGRA2, PLCG1, PARP10, MYO5B, E2F3, ROBO2, MAP3K3, ASXL1, TSC1, AKT1, PAX9, WSB1, YWHAB, RSPO2, MAP3K6, KAT6B, FAS, HSP90AB1, GATA6, SLIT2, NTRK1, GPC5, FANCG, FOXA1, HMGA2, TSC2, SOCS1, NF2, SMARCB1, ID1, EZH2, KEAP1, MSH6, MYD88, GATA3, SOX2, PTEN, KMT2C, CDKN1B, CBL, XPO1, CKS1B, KDM6A, EPHA6, HSP90AA1, DCUN1D1, VEGFA, ZRSR2, PREX2, PAK1, CARD11, TRAF2, GNAS, BAP1, ROBO1, CCNE1, ABL2, MAP2K4, MITF, AURKB, FADD, BCL6, AR, USP9X, TP63, APC, FBXO11, BLM, MAP3K2, INHBA, INSR, PPP2R1A, ERCC4, ALK, MAP3K5, HNF1A, NTRK3, MAP2K5, FGFR1, EGFR, HRAS, POU1F1, MLH1, CEBPA, YAP1, MUTYH, TOP1, CDKN2C, NPM1, TSHR, ARFRP1, CRKL, FANCC, PIK3CG, NBN, BCOR, PPM1D, PHGDH, CTCF, EMSY, CASP8, SMAD4, IDH2, PAK3, DAXX, PTP4A3, REG4, IGF2R, YWHAZ, IKBKE, GRID1, BRAF, GUCY1A2, SFTPA1, DYRK1B, CDK12, FANCD2, NGFR, GRB7, CDH20, KDM5C, MAPK10, NTRK2, FLT3, MET, EPHB4, PDGFRA, GATA2, MDM2, RRM2B, CD79B, TP73, PRDM1, SRSF2, RARA, CDK6, FANCA, IDH1, SETD2, U2AF1, XPC, H3C2, CHD1, ELK3, MST1, CREBBP, GAB2, MSH2, PRG4, MYB, BCL11A, CCND2, RPS6KB1, SMAD3, CHD1L, PTCH2, FGFR4, MED12, MYO3A, PIK3CA, CHEK2, RAF1, FLT4, EP300, LTK, FOXP4, CCND1, SUFU, NCOA3, MAP3K4, MYCN, MRAS, TBX22, EP400, CDH1, IRS2, MAP4K4, YWHAQ, EPHB1, FANCE, VHL, PAX5, CDH2, MED13

Column: 41467_2017_1026_MOESM5_ESM.xlsx-ST2-Unnamed_6
Caption: of chordomas was modest. In the discovery cohort of genomes and exomes (n = **3**)  Supplementary Data 3
Genes (924): LRRIQ3, IRAG1, LRIG3, SPDL1, DSCAML1, CMTR1, NOB1, OR5K3, MYO7A, ADAM2, DNAH11, DEFB4A, MYH9, RSRC2, ZNF700, ZNF320, SPON1, HCN4, PCDHB2, RBM26, KCNN2, TENM4, GSAP, OR8H1, CDHR2, GRIK3, VIRMA, IFT172, PAGE4, RREB1, CHD5, SCN11A, HDAC9, SLC1A6, ZNF726, EPN3, OR10H3, CA5A, FGF5, CTNNA2, LRG1, GPLD1, LRRTM1, RBM25, CCDC87, ZNF385D, CNOT1, PCCB, GTPBP2, SLC9C1, RBFOX2, ACSS3, ITGA10, RASGRP2, GRM5, PRC1, TLN1, PRG4, MTG1, SOX6, SCN2A, RASA1, BRD7, HIBADH, WWP2, ANO4, PRRG1, DRICH1, NPC1, VPS50, ZNF268, ZC3H12B, IPO5, DHX36, SEL1L, TRIM77, NWD1, KDM3A, GOLGB1, FMN1, MFSD6L, PLCB4, RBM45, ADAM15, ATXN1, SPHKAP, TINAG, PLEKHA6, TMSB10, STON1-GTF2A1L, KDM1A, SNAPC4, NOTCH4, USP13, MRS2, GUCY2F, ZBTB39, KCNJ16, NUP42, FRG1, RPRD2, EPHA5, LYST, RAB3GAP2, POLR2J, ITPR3, RELN, TRPV4, ABCB4, IDH3A, SMARCA1, ARHGEF38, NCOA3, BEND5, OTOL1, CRYM, KIF21A, ALOXE3, CLIP3, ROM1, BORCS5, LAMC3, NRXN1, ERCC3, CT47B1, USP9X, USH2A, VWF, NIT2, AUTS2, CWC27, PLEC, PRKG2, ARHGAP20, TBC1D23, C6orf89, MYH3, CER1, DOP1B, DDN, MYOCD, FBXL12, IGDCC4, ADGRV1, SLC25A5, SERTAD1, CDK14, TMEM120B, PIK3CA, KLK3, UPK3B, VCP, DNAJB9, PRSS16, AP3B2, BCAR3, MCAM, DOCK9, POR, CD2AP, ZNF599, DNAH17, PRSS3, OR10H2, MALRD1, PYHIN1, ZNF768, ZBTB7C, ACTB, TMEM178A, CLEC4D, FAU, TP53, KIF2B, LRFN1, CAMTA1, EIF5AL1, ATG2B, MS4A1, TRPC3, MITF, RASAL3, HLA-B, WDR18, COL5A2, ESR1, RGL1, STOX1, UBAP2, PIK3R1, LAMA2, DIDO1, HYDIN, PDE1C, ANKRD36, ANPEP, PHIP, IQGAP2, AHCTF1, SRRT, SETD2, IFI6, CEP128, CLDN6, STOX2, BUD13, DYSF, FNIP1, MEAF6, GOLGA6C, ANKS1A, GRIN2C, CYP4F2, PPM1H, KRTAP15-1, HEATR3, GARIN4, CHRNA1, INA, PCDH11X, ANKRD50, PDE10A, SMAP2, CLSPN, SHE, RHOBTB2, DOCK10, OR4M2, MAP7D2, SCUBE3, LRP4, BBS2, TANGO6, NLRP12, MCHR1, MAP3K13, PTPRN, DRC5, NPSR1, TPPP, PRICKLE3, FBXW7, GPR37, MUC16, ACOT11, PSPH, PSMC2, QRICH2, CYLC1, FHIP1B, ANKS6, LTN1, ZNF823, SUPT6H, BLTP3B, RYR3, PYCR2, SMAD4, PLXNA4, PBRM1, BAHCC1, DLK1, WNK3, TNS3, RYR1, SEMA4C, COG7, TDRD6, KLF5, DHFR2, FLRT3, WDR83, IFNA17, LILRB2, TDRD1, COL12A1, CCRL2, ATP6V0E2, FCAR, IL16, SLC9A5, APP, CD209, MTPAP, LLGL2, CNNM4, ANKRD46, PCDHGA12, MRPL28, DCC, ARSD, LNPEP, ZNF99, IL24, HGF, STK31, PSMD2, RSPH9, MSI2, ZNF462, IFFO1, ROS1, IDH3G, LIMS1, PLXNA1, PHF20L1, ADCK1, SPIDR, CYP26B1, GORASP2, BRIX1, ATXN2, CUTA, ING5, AGAP3, SPTA1, LEAP2, UBXN11, LRRK1, ZNF804B, TRIM63, COL4A5, DLGAP4, CTBP2, HIVEP1, ZNF280A, CCDC57, SEPHS2, ITPR2, DAW1, KLHDC3, AGAP9, NPY5R, ITPRIPL1, SHROOM2, GOT1L1, HLA-DQA1, OR6K2, LRAT, PTPRS, HHIP, ACCSL, CEP164, PSG3, CCNT1, PGF, MAT1A, OR6K6, FFAR2, QRICH1, ADCY6, DSTYK, PREP, ADAMTS16, NELL2, BAZ2A, ZMYND15, SASH1, BET1, MSRB1, DNAH2, PPP1R21, ENOX1, PLEKHM3, NBEA, SOX5, ZNF85, AGGF1, PACSIN1, AMFR, TTN, FBN2, PRUNE2, SLF1, TPRX1, MCTP2, NECAB2, GGNBP2, DNAH10, TIMP1, QTMAN, GPR75, ZNF324, FCGBP, NCR3LG1, SORD, SCRIB, TGM6, IGSF11, OR51A7, SNX13, CDC14A, MMAA, TCF25, SPAG17, ZCWPW2, CFAP300, ATIC, SPINK14, NHLH1, CROCC, COL1A1, LINGO1, TSKS, LIN7A, TXLNB, CCDC71, OR1E1, XRN2, PPL, OR2T35, IKZF3, KLHL27, DACT2, GPSM2, MTM1, SLC29A2, SERPINB7, ADGRF1, BRDT, KCNH2, HLA-DRB1, KRTAP5-3, PDHA2, BIRC6, CDH19, TXNRD3, FOXR2, HSD17B6, SCNN1D, PIWIL1, PCDHGA1, MAG, PSTPIP1, KCNF1, BTBD1, CCAR1, KRT33A, CACNA1C, PDE1A, BRINP3, CD163L1, ZNF90, HTATSF1, SPG11, DIAPH3, POU3F3, CDK11B, CCN6, IK, SLC25A40, COG3, ASH1L, NTAQ1, ISM1, SCYL3, DNPEP, TKTL2, CSMD1, ENOX2, RASD2, PYROXD1, HSPA5, MELTF, DYRK3, SLC45A3, C12orf43, RBMY1J, RIMS2, PYGM, ZNF420, AHNAK2, ESRP2, NADSYN1, HMMR, TPTE, RSPO2, CTSF, CNTN1, FANCI, LRRFIP2, TNKS, PTBP2, IRF2BP2, FSIP2, HS6ST1, USP46, PLEKHG3, SLC35F3, KCNN3, EEPD1, ATP6V1C2, SDS, ADRA1A, SERPINA6, IQCF3, TENM1, ZNF429, CREBBP, LRP2, CCT7, POM121L12, MTMR4, UTS2B, CDK5RAP2, DNAH6, SLC35C1, GOLGA8G, HCRTR2, EVX1, G0S2, SGCZ, FOLH1, INPP5J, RHPN2, MTRR, ADAM18, KRT6B, GPR149, TTLL8, EIF3J, HR, CNTN6, SPEN, EXPH5, IRAG2, PRRC2A, PTPRZ1, TBX19, MYT1, PCDHA8, SGO1, OR51B6, ALDH1A3, PTEN, SRA1, PHF3, PSRC1, OR4S1, ERN1, POMC, OR1L4, TBX15, SLC23A3, ANKRD34B, STARD9, BRIP1, POLR3GL, GSE1, RPS2, PSMD4, PPIP5K2, HEPACAM2, OR8U3, FN1, NPR2, IL13RA2, RIGI, PTCD3, TAF1B, DNAAF3, KRT38, UMOD, MIEF1, AKR7A3, S1PR1, TNXB, SNX9, WRN, TAB2, MYOT, HCFC1, FBRSL1, ESR2, CCDC150, TENM2, GCN1, KCNA7, ADAMTS5, NIPBL, KCNIP1, HELZ, PTGFR, SYNE2, ADD2, GMDS, DNAH14, CLGN, OR4D2, SLC35D1, ZC3H3, RABGEF1, ATAD3B, NPHS1, IGSF21, USP34, WWC1, MAP3K19, ARID5B, SHANK3, HCN1, PI15, PTPN14, SPATA31D1, SORL1, MZF1, CERKL, MORC1, OR6T1, SQSTM1, SMTNL2, FNDC3A, MDN1, MAPKAPK3, VPS16, PIGW, MYO6, IFNAR1, UGT1A8, PHYHIP, HMCN2, APPL2, OR10Q1, TRIM24, KIF13A, YKT6, PTGS2, IFT122, NDUFC2, HLA-C, TMEM163, TMPRSS11F, PROS1, SLC13A2, EIF5A2, ERICH3, GNB1, IFT56, SAMD9L, ECSIT, TUBD1, SACK1D, HMCN1, ST6GALNAC4, PAX2, RASGEF1B, METTL22, SIRPB1, MSGN1, LMNA, SULT1A3, GOLGA6B, SHD, RAPH1, TRIP12, PRR21, NTN4, SHANK2, SGPL1, OGDHL, CREG2, PRSS2, SYT6, ZNF337, PDE1B, LSM11, DRD4, WDR62, MRPL15, PTCHD1, INSC, CHRNB4, KCNH7, APOB, DNAH3, FMN2, UBAP1, MED4, ERAP1, ZNF250, STRA8, PLA2R1, ANKRD36C, HUWE1, CELSR3, EPHA8, TNK2, USP29, SHCBP1L, MTMR8, MYH6, TRABD2A, SHC3, XPC, SMOC2, SAMD9, CEP120, VIL1, TPCN1, FTSJ1, CSPG4, TOM1L2, KLHL32, FOXRED2, ABCA12, GRM1, CBS, TBC1D5, ZNF567, HERC2, THEMIS, PMS2, FARSB, SLC7A9, ESCO2, PIK3CG, TBXT, ITGA1, DHRS7C, BRCA2, CLSTN3, ADAM29, KLHL25, VCAN, CDC27, ACTR3B, XKR3, KMT5A, INPP4B, MUC17, OPHN1, CIRSR, MAB21L2, USP36, CRTAP, WDR33, PTPN12, TRAFD1, TMEM132B, TUBGCP3, PARN, NEIL1, SIX2, UGT2B15, DSE, GPRC6A, NUDT19, CCDC43, ITGA11, CALHM5, DMD, ZNF493, SF3B1, BRD10, DAGLA, GRK6, CRISP2, NCOR1, GPRIN3, SLC14A2, ZMPSTE24, SLC12A7, ZNF407, IARS1, FLG, PNLIPRP3, SLCO5A1, PDGFB, KIAA1549L, ZCCHC8, SLC35G5, ADAMTS14, ZSCAN20, OR10G9, PRDM15, GOLGA6L4, FRMD6, TEAD4, MYBBP1A, PKP4, TET3, XIRP2, CD248, PDIA6, SLC30A2, MAGEA3, HLA-DRA, MFSD6, NCF1, RADX, ARSJ, ASB10, TRPV1, SLAMF9, PTPN18, ITGAV, HIVEP2, PCDHA13, SUN2, AMIGO3, ZNF665, AKAP9, SURF1, SPIN4, MTFR2, BTN3A1, ST18, RPGR, XYLT2, DLGAP2, TBX5, ARID1A, NONO, LCE1B, H2BC3, ADAMTS7, ALOX15, SSTR5, SLC10A5, SH3PXD2B, TFAP2E, FBN1, C2orf78, MAML2, MUC6, MYO5A, HNRNPUL2, CTNNB1, GSTM1, CDH7, STEAP1, RTL8B, OR2T33, ERBB4, MUC19, NLRP5, KRT19, ZFC3H1, PDE4DIP, MADCAM1, BLTP2, ZC3H12A, POTEH, UGT2B11, TTLL9, MAP1A, PABPC1, TPTE2, PDCD4, ZNF395, ZNF554, IPO7, KLHDC2, ADCY9, RIMBP3, TAF1, HTT, PPFIBP1, PRAMEF2, TRIM71, ASIC2, SPP1, RPS6KA1, LYPD2, CEP152, XIRP1, PHF8, HMX2, PXDC1, LRRC66, SIGLEC16, SERPINB10, HRNR, CABYR, SCN10A, TRIM61, PCF11, CCT8L2, PER3, PTPRD, ZBTB33, PCGF3, SLIT2, AFF3, DSG4, SLITRK5, CLTC, AZGP1, CLCN4, CPLX3, CDK17, SLC1A5, SPTBN2, CXCR1, ADGRF3, LUC7L2, DNAH7, ILRUN, RGS12, ZNF699, KRTAP4-4, VSIG1, FLT4, LPCAT3, RBM33, ATP1A3, ANKRD18B, FBXL3, IRAK1BP1, PTK2, DHRS4L2, NPY2R, GTF3C3, LAMA1, CPT1C, RAD51B, NPHP4, CDCA7L, MKS1, ITGA5, ANAPC5, OR52N4, EBI3, PTPN4
